Paper: PMC6202689
Source: Rummagene, which extracts columns of genes from supplementary tables. Genes are given as human symbols even where the study used another organism, and not in the table's order.

Column: main.nxml--Atom_2
Caption: tautomeric form (azo vs. hydrazone) of the dyes analyzed (cf. N1–N2, N2–C8, N4–C12 data) (**Table 3**)  Bond lengths for SC3C6C3C4C5C9C12C10C13C11C14C16C20C17C18C19
Genes (8): BBS9, C12orf57, C2, C3, C4A, C5, C9, PLAC8

Column: main.nxml--Atom_3
Caption: tautomeric form (azo vs. hydrazone) of the dyes analyzed (cf. N1–N2, N2–C8, N4–C12 data) (**Table 3**)  Bond lengths for SC3C6C3C4C5C9C12C10C13C11C14C16C20C17C18C19
Genes (8): BBS9, C12orf57, C3, C4A, C5, C6, C9, SUPT20H
